Paper: PMC6900004
Gene lists read by software from the paper's tables and supplementary files (Rummagene). Names were converted to human gene symbols, whatever the organism studied; row order is not kept.

Column: COB-9-na-s001.docx-0-Unnamed_2
Caption: available and had no good proxies. Thus, the final BMI‐GRS consisted of 30 SNPs (**Table S1**)  Table S1. SNPs included in the BMI‐GRS used in the study. Table S2. SNPs included in the WHR‐GRS used in the study. Table S3. BMI‐GRS associations with BMI z‐score. Table S4. Background characteristics and change in anthropometric measures in 727 subjects by groups of under‐/normal‐weight (UN/NW) and overweight/obese (OW/OB) with mean (SD), if not indicated otherwise. Table S5. Associations of GRSs with change in BMI z‐score and change in waist‐to‐height ratio in 727 subjects. Figure S1. Manhattan plot of GWAS on BMI z‐score. Figure S2. Manhattan plot of GWAS on waist‐to‐height ratio  Click here for additional data file
Genes (31): MTIF3 LRP1B SLC39A8 GNPDA2 DNAJC27 MC4R ZNF608 MTCH2 NUDT3 TFAP2B QPCTL FANCL GPRC5B FTO TNNI3K PTBP2 BDNF NRXN3 NEGR1 CADM2 TMEM160 PRKD1 RPL27A KCTD15 SH2B1 SEC16B LINGO2 MAP2K5 TMEM18 ETV5 FAIM2

Column: COB-9-na-s001.docx-1-Unnamed_2
Genes (32): BCL2 PLXND1 HOXA11 BTNL2 HMGA1 MSC KCNJ2 GORAB GDF5 SMAD6 CEBPA PEMT FGFR4 EYA2 LEKR1 MACROD1 BMP2 CCDC92 JUND KLF13 ABCA1 DCST2 CMIP MEIS1 NKX2-6 FAM13A CALCRL AFG2A MAP3K1 NMU SFXN2 RFX7
